Paper: PMC11289459
Gene lists read by software from the paper's tables and supplementary files (Rummagene). Names were converted to human gene symbols, whatever the organism studied; row order is not kept.

Column: 41467_2024_50794_MOESM4_ESM.xlsx-SD9_Brain_network-Unnamed_4
Genes (302): ACOT7 ADCY6 ADCY9 ADGRL1 ADRB1 AMACR ANKRD24 ARHGAP19 ARHGEF25 ARL4D ASIC2 ATG3 ATP13A2 ATP1A3 ATP2B1 ATP2B2 ATP5F1A ATP6V1G2 ATP8B2 B4GALT3 B4GAT1 BASP1 BEX2 BEX5 BLCAP BRSK2 BTBD2 C11orf65 C12orf43 CACNA1E CACNA2D3 CAMSAP3 CARMIL2 CARMIL3 CASKIN1 CAVIN1 CCDC184 CDC50A CDK16 CDK5 CEACAM19 CEP15 CEP20 CHD1L CHN1 CHRM1 CKMT1A CLDND1 CLSTN1 CLSTN3 COL6A1 CPEB4 CPLX1 CPT1C CRABP2 CRACDL CWF19L2 DBNDD1 DDX20 DDX25 DEAF1 DGKZ DMTN DMWD DNAL4 DPH1 DPY19L2 DRC4 DUSP19 DUSP8 ENTREP2 ESRRG EVL FAM229B FAM234B FBXO10 FHL2 FKBP11 FRY FSD1 FUT9 FXYD7 GABARAPL1 GABRD GALK2 GARIN5A GATB GGT7 GLRX5 GNB1 GNG3 GOT1 GPR162 GRIN1 GRIPAP1 HARS1 HCCS HIKESHI HNRNPA1 HNRNPA3 HSBP1L1 IFITM10 INA IRGQ IRS1 ITGB1 ITPR1 JAKMIP1 KCNAB2 KCNB1 KCNH2 KCNH3 KCNIP2 KCNK1 KCNK12 KCNS1 KIFAP3 KLC1 KLF16 KLHDC3 L1CAM LHFPL4 LMTK3 LRFN1 LRRC66 LRRN3 LUZP1 MAP2K5 MAP3K10 MAP7D2 MAPRE3 MARK4 MAST3 MATK MCF2 MDH1 MED19 MESP1 MGLL MICAL2 MLLT11 MMP17 MMP24 MOAP1 MOK MRPL1 MRPS23 MRTFA MTUS1 MZT1 NAP1L2 NAP1L3 NAPB NBR1 NCDN NDRG3 NDUFAB1 NEFH NEFL NEFM NIM1K NISCH NKIRAS1 NPTN NPY1R NQO2 NRGN NRIP3 NRN1 NRXN2 NTN4 NUDCD2 OSBPL6 PABPC1L2A PABPC1L2B PARP4 PDE1B PDZD4 PHF8 PHTF1 PIANP PIN1 PIP4K2A PIP5K1C PISD PKIG PLD3 PLXNA1 PNMA8B POLR2E PPP1R13B PPP2CA PPP2R1A PPP2R5D PPP6R1 PRH1 PRR36 PRR4 PRRT1 PRRT2 PSAT1 PTP4A1 PXMP2 RAB11FIP5 RAB26 RAB3A RAB6B RAD51C RALYL RASD2 RASGRP1 RBMXL1 RCAN1 REEP5 RIOX1 RITA1 RNF112 RNF141 RNF175 RNF41 RPP38 RRP12 RRP8 RTN4R RUSC1 S100B SAE1 SAMD14 SCN1B SCRT1 SEMA6B SERP2 SH2D3C SH3GL2 SIRPA SIRT5 SLC16A1 SLC25A22 SLC25A4 SLC39A3 SLC39A4 SLC45A4 SLC6A11 SLC6A17 SLC8A1 SMIM12 SNAP25 SNAP47 SNPH SNX6 SPINT2 SPRN SPTBN4 SSTR2 STMN3 STRBP SULT4A1 SUSD4 SYN1 SYN2 SYT2 SYT3 SYT5 TAGLN3 TCEAL5 TCEAL6 TCEAL7 TEX2 TIMM22 TMEM106C TMEM120B TMEM35A TMEM59L TMEM63C TMSB15B TNFRSF25 TPRG1L TRAPPC6B TRNP1 TSHZ3 TSPAN13 TSPAN7 TTC9B TWF1 U2SURP UBL4A UBXN8 UCHL1 ULK1 UNC5A USP2 VAMP3 VPS13A VPS18 VPS26B WFDC1 YPEL3 ZBED3 ZBTB7A ZFPM2 ZNF219 ZNF48

Column: 41467_2024_50794_MOESM4_ESM.xlsx-SD9_Brain_network-Unnamed_5
Genes (297): ADCY6 ADCY9 ADGRL1 AFF3 ANKRD24 AP1M1 ARHGAP19 ARHGAP44 ARHGEF11 ARHGEF25 ARL4D ARMCX2 ARPC5L ASIC2 ATG3 ATP1A3 ATP2B1 ATP2B2 ATP5F1A ATP6V1G2 ATP8B2 B4GALT3 BEX2 BEX4 BEX5 BLCAP BRSK2 BTBD2 BTBD6 C10orf88 C12orf43 CABP1 CACNA1E CAMK2N2 CAMSAP3 CARMIL3 CASKIN1 CCDC136 CCDC3 CEACAM19 CEP15 CHD1L CKMT1A CLDND1 CLSTN3 CNTLN COL6A1 CORO6 CPEB1 CPEB4 CPT1C CRACDL CTNNAL1 CWF19L2 DBNDD1 DDX20 DDX25 DGKZ DMTN DMWD DOT1L DPM2 ENTPD6 ERBB4 EVL FAM219B FAM229B FAM234B FBXO10 FHL2 FKBP11 FSD1 FUT9 FXYD7 GABRD GALK2 GGT7 GLRX5 GNB1 GNG3 GOT1 GPR162 GPR61 GPRASP1 GRIN1 GRIPAP1 HCCS HIKESHI HNRNPA1 HSDL1 IFITM10 INA IP6K1 IQSEC1 IRS1 ITGB1 ITPR1 JAKMIP1 KCNAB2 KCNB1 KCNH2 KCNH3 KCNIP2 KCNK1 KCNK12 KCNS1 KIFAP3 KIFC2 KLC1 KLF16 KLHDC3 L1CAM LHFPL4 LRFN1 LRRC66 LRRN3 LUZP1 LZTS3 MAP2K5 MAP3K10 MAPRE3 MAST3 MATK MCF2 MDH1 MED19 MESP1 MICAL2 MICALL1 MKKS MMP17 MOAP1 MOK MRPL1 MRPS23 MRTFA MTUS1 MZT1 NAP1L2 NAP1L3 NAPB NBR1 NCALD NCDN NDRG3 NDUFAB1 NEFH NEFM NKIRAS1 NOS1AP NPTN NPY1R NQO2 NRGN NRIP3 NRN1 NRXN2 NTN4 NUDCD2 OTUD7B PABPC1L2A PABPC1L2B PDE1B PDZD4 PHYHIP PIANP PIN1 PIP4K2A PISD PJA1 PKIG PLD3 PLXNA1 PNMA1 PNMA8B POLR2E PPFIA3 PPP1R16A PPP2CA PPP2R1A PPP2R5D PPP6R1 PRH1 PRPS2 PRR36 PRR4 PRRT1 PSAT1 PSMF1 PSMG3 PTP4A1 R3HCC1 RAB11FIP5 RAB26 RAB3A RAB6B RAD51C RALYL RAMAC RASD2 RBMXL1 RCAN1 REEP5 RIOX1 RITA1 RNF112 RNF141 RNF175 RNF41 RTN4R RUSC2 S100B SAMD14 SCN1B SCRT1 SERP2 SH3GL2 SHF SIRPA SIRT5 SLC16A1 SLC25A12 SLC25A22 SLC25A4 SLC39A3 SLC39A4 SLC43A1 SLC45A4 SLC6A11 SLC6A17 SLC8A1 SLC9A1 SMARCA5 SMIM12 SNAP25 SNAP47 SNPH SNX6 SPRN SPRYD3 SPTBN4 SSTR2 ST3GAL3 STK38L STMN3 STRBP SULT4A1 SUSD4 SV2A SYN1 SYN2 SYNGR1 SYP SYT3 SYT5 TAF6 TAGLN3 TCEAL5 TCEAL7 TESPA1 TIMM22 TMEM106C TMEM120B TMEM242 TMEM35A TMEM59L TMEM63C TMSB15B TNFRSF25 TPRG1L TRAPPC6B TRNP1 TSHZ3 TSPAN13 TSPAN7 TTC7A TTC9B TVP23A TWF1 U2SURP UBL4A UBXN8 UCHL1 ULK1 UNC5A USP2 VAMP3 VIPR1 VPS13A VPS18 VRK2 WFDC1 ZBED3 ZBTB7A ZFPM2 ZNF219 ZNF48

Column: 41467_2024_50794_MOESM4_ESM.xlsx-SD9_Brain_network-Unnamed_7
Genes (37): A1BG BCKDHA CDKN1C CPSF4 DDRGK1 DNAAF9 DONSON FANCD2 FMO5 GNL3 GP1BA GUCA1B LYNX1-SLURP2 MMAB MRPL32 NAGLU NCLN NDUFS2 NOVA1 OSGIN1 P3H1 PAFAH1B2 PARP16 PIK3R2 PUSL1 SF3B2 SNRNP40 SPOP SYCP2L SYT14 TMEM225B TUBB4A UFD1 ZFP2 ZNF84 ZSCAN31 ZUP1

Column: 41467_2024_50794_MOESM4_ESM.xlsx-SD9_Brain_network-Unnamed_9
Genes (78): A1BG AK7 ARF4 BCKDHA CCDC47 CDADC1 CDKN1C COX7A2 CPSF4 DBT DDRGK1 DNAAF9 DONSON EIF4H ENDOD1 ERMP1 FANCD2 FMO5 FRA10AC1 GNL3 GP1BA GUCA1B IL17RB ITM2B LYNX1-SLURP2 MMAB MRPL32 MRPS16 MRPS18B MYCN NAGLU NCLN NDUFS2 NIFK NOVA1 OSGIN1 P3H1 PAFAH1B2 PARP16 PIK3R2 PIR POTEE POTEJ PRKAB2 PTPRH PUSL1 QSOX1 RABGGTB RPS6KA2 RPS6KA4 SBDS SEC13 SELENOT SF3B2 SKIC8 SLC11A2 SLC39A7 SNRNP40 SNX29 SPECC1 SPOP SRP54 SYCP2L SYT11 SYT14 TMEM128 TMEM225B TUBA1C TUBB4A UBE2E1 UFD1 UFL1 ZFP2 ZMYM5 ZNF146 ZNF84 ZSCAN31 ZUP1

Column: 41467_2024_50794_MOESM4_ESM.xlsx-SD9_Brain_network-Unnamed_18
Genes (363): ACOT7 ADCY6 ADCY9 ADGRL1 ADRB1 AFF3 AMACR ANKRD24 AP1M1 ARHGAP19 ARHGAP44 ARHGEF11 ARHGEF25 ARL4D ARMCX2 ARPC5L ASIC2 ATG3 ATP13A2 ATP1A3 ATP2B1 ATP2B2 ATP5F1A ATP6V1G2 ATP8B2 B4GALT3 B4GAT1 BASP1 BEX2 BEX4 BEX5 BLCAP BRSK2 BTBD2 BTBD6 C10orf88 C11orf65 C12orf43 CABP1 CACNA1E CACNA2D3 CAMK2N2 CAMSAP3 CARMIL2 CARMIL3 CASKIN1 CAVIN1 CCDC136 CCDC184 CCDC3 CDC50A CDK16 CDK5 CEACAM19 CEP15 CEP20 CHD1L CHN1 CHRM1 CKMT1A CLDND1 CLSTN1 CLSTN3 CNTLN COL6A1 CORO6 CPEB1 CPEB4 CPLX1 CPT1C CRABP2 CRACDL CTNNAL1 CWF19L2 DBNDD1 DDX20 DDX25 DEAF1 DGKZ DMTN DMWD DNAL4 DOT1L DPH1 DPM2 DPY19L2 DRC4 DUSP19 DUSP8 ENTPD6 ENTREP2 ERBB4 ESRRG EVL FAM219B FAM229B FAM234B FBXO10 FHL2 FKBP11 FRY FSD1 FUT9 FXYD7 GABARAPL1 GABRD GALK2 GARIN5A GATB GGT7 GLRX5 GNB1 GNG3 GOT1 GPR162 GPR61 GPRASP1 GRIN1 GRIPAP1 HCCS HIKESHI HNRNPA1 HNRNPA3 HSBP1L1 HSDL1 IFITM10 INA IP6K1 IQSEC1 IRGQ IRS1 ITGB1 ITPR1 JAKMIP1 KCNAB2 KCNB1 KCNH2 KCNH3 KCNIP2 KCNK1 KCNK12 KCNS1 KIFAP3 KIFC2 KLC1 KLF16 KLHDC3 L1CAM LHFPL4 LMTK3 LRFN1 LRRC66 LRRN3 LUZP1 LZTS3 MAP2K5 MAP3K10 MAP7D2 MAPRE3 MARK4 MAST3 MATK MCF2 MDH1 MED19 MESP1 MGLL MICAL2 MICALL1 MKKS MLLT11 MMP17 MMP24 MOAP1 MOK MRPL1 MRPS23 MRTFA MTUS1 MZT1 NAP1L2 NAP1L3 NAPB NBR1 NCALD NCDN NDRG3 NDUFAB1 NEFH NEFL NEFM NIM1K NISCH NKIRAS1 NOS1AP NPTN NPY1R NQO2 NRGN NRIP3 NRN1 NRXN2 NTN4 NUDCD2 OSBPL6 OTUD7B PABPC1L2A PABPC1L2B PARP4 PDE1B PDZD4 PHF8 PHTF1 PHYHIP PIANP PIN1 PIP4K2A PIP5K1C PISD PJA1 PKIG PLD3 PLXNA1 PNMA1 PNMA8B POLR2E PPFIA3 PPP1R13B PPP1R16A PPP2CA PPP2R1A PPP2R5D PPP6R1 PRH1 PRPS2 PRR36 PRR4 PRRT1 PRRT2 PSAT1 PSMF1 PSMG3 PTP4A1 PXMP2 R3HCC1 RAB11FIP5 RAB26 RAB3A RAB6B RAD51C RALYL RAMAC RASD2 RASGRP1 RBMXL1 RCAN1 REEP5 RIOX1 RITA1 RNF112 RNF141 RNF175 RNF41 RPP38 RRP12 RRP8 RTN4R RUSC1 RUSC2 S100B SAE1 SAMD14 SCN1B SCRT1 SEMA6B SERP2 SH2D3C SH3GL2 SHF SIRPA SIRT5 SLC16A1 SLC25A12 SLC25A22 SLC25A4 SLC39A3 SLC39A4 SLC43A1 SLC45A4 SLC6A11 SLC6A17 SLC8A1 SLC9A1 SMARCA5 SMIM12 SNAP25 SNAP47 SNPH SNX6 SPINT2 SPRN SPRYD3 SSTR2 ST3GAL3 STK38L STMN3 STRBP SULT4A1 SUSD4 SV2A SYN1 SYN2 SYNGR1 SYP SYT2 SYT3 SYT5 TAF6 TAGLN3 TCEAL5 TCEAL6 TCEAL7 TESPA1 TEX2 TIMM22 TMEM106C TMEM120B TMEM242 TMEM35A TMEM59L TMEM63C TMSB15B TNFRSF25 TPRG1L TRAPPC6B TRNP1 TSHZ3 TSPAN13 TSPAN7 TTC7A TTC9B TVP23A TWF1 U2SURP UBL4A UBXN8 UCHL1 ULK1 UNC5A USP2 VAMP3 VIPR1 VPS13A VPS18 VPS26B VRK2 WFDC1 YPEL3 ZBED3 ZBTB7A ZFPM2 ZNF219 ZNF48

Column: 41467_2024_50794_MOESM4_ESM.xlsx-SD9_Brain_network-Unnamed_20
Genes (362): ACOT7 ADCY6 ADCY9 ADGRL1 ADRB1 AFF3 AMACR ANKRD24 AP1M1 ARHGAP19 ARHGAP44 ARHGEF11 ARHGEF25 ARL4D ARMCX2 ARPC5L ASIC2 ATG3 ATP13A2 ATP1A3 ATP2B1 ATP2B2 ATP5F1A ATP6V1G2 ATP8B2 B4GALT3 B4GAT1 BASP1 BEX2 BEX4 BEX5 BLCAP BRSK2 BTBD2 BTBD6 C10orf88 C11orf65 C12orf43 CABP1 CACNA1E CACNA2D3 CAMK2N2 CAMSAP3 CARMIL2 CARMIL3 CASKIN1 CAVIN1 CCDC136 CCDC184 CCDC3 CDC50A CDK16 CDK5 CEACAM19 CEP15 CEP20 CHD1L CHN1 CHRM1 CKMT1A CLDND1 CLSTN1 CLSTN3 CNTLN COL6A1 CORO6 CPEB1 CPEB4 CPLX1 CPT1C CRABP2 CRACDL CTNNAL1 CWF19L2 DBNDD1 DDX20 DDX25 DEAF1 DGKZ DMTN DMWD DNAL4 DOT1L DPH1 DPM2 DPY19L2 DRC4 DUSP19 DUSP8 ENTPD6 ENTREP2 ERBB4 ESRRG EVL FAM219B FAM229B FAM234B FBXO10 FHL2 FKBP11 FRY FSD1 FUT9 FXYD7 GABARAPL1 GABRD GALK2 GARIN5A GATB GGT7 GLRX5 GNB1 GNG3 GOT1 GPR162 GPR61 GPRASP1 GRIN1 GRIPAP1 HCCS HIKESHI HNRNPA1 HNRNPA3 HSBP1L1 HSDL1 IFITM10 INA IP6K1 IQSEC1 IRGQ IRS1 ITGB1 ITPR1 JAKMIP1 KCNAB2 KCNB1 KCNH2 KCNH3 KCNIP2 KCNK1 KCNK12 KCNS1 KIFAP3 KIFC2 KLC1 KLF16 KLHDC3 L1CAM LHFPL4 LMTK3 LRFN1 LRRC66 LRRN3 LUZP1 LZTS3 MAP2K5 MAP3K10 MAP7D2 MAPRE3 MARK4 MAST3 MATK MCF2 MDH1 MED19 MESP1 MGLL MICAL2 MICALL1 MKKS MLLT11 MMP17 MMP24 MOAP1 MOK MRPL1 MRPS23 MRTFA MTUS1 MZT1 NAP1L2 NAP1L3 NAPB NBR1 NCALD NCDN NDRG3 NDUFAB1 NEFH NEFL NEFM NIM1K NISCH NKIRAS1 NOS1AP NPTN NPY1R NQO2 NRGN NRIP3 NRN1 NRXN2 NTN4 NUDCD2 OSBPL6 OTUD7B PABPC1L2A PABPC1L2B PARP4 PDE1B PDZD4 PHF8 PHTF1 PHYHIP PIANP PIN1 PIP4K2A PIP5K1C PISD PJA1 PKIG PLD3 PLXNA1 PNMA1 PNMA8B POLR2E PPFIA3 PPP1R13B PPP1R16A PPP2CA PPP2R1A PPP2R5D PPP6R1 PRH1 PRPS2 PRR36 PRR4 PRRT1 PRRT2 PSAT1 PSMF1 PSMG3 PTP4A1 PXMP2 R3HCC1 RAB11FIP5 RAB26 RAB3A RAB6B RAD51C RALYL RAMAC RASD2 RASGRP1 RBMXL1 RCAN1 REEP5 RIOX1 RITA1 RNF112 RNF141 RNF175 RNF41 RPP38 RRP12 RRP8 RTN4R RUSC1 RUSC2 S100B SAE1 SAMD14 SCN1B SCRT1 SEMA6B SERP2 SH2D3C SH3GL2 SHF SIRPA SIRT5 SLC16A1 SLC25A12 SLC25A22 SLC25A4 SLC39A3 SLC39A4 SLC43A1 SLC45A4 SLC6A11 SLC6A17 SLC8A1 SLC9A1 SMARCA5 SMIM12 SNAP25 SNAP47 SNPH SNX6 SPINT2 SPRN SPRYD3 SSTR2 ST3GAL3 STK38L STMN3 STRBP SULT4A1 SUSD4 SV2A SYN1 SYN2 SYNGR1 SYP SYT2 SYT3 SYT5 TAF6 TAGLN3 TCEAL5 TCEAL7 TESPA1 TEX2 TIMM22 TMEM106C TMEM120B TMEM242 TMEM35A TMEM59L TMEM63C TMSB15B TNFRSF25 TPRG1L TRAPPC6B TRNP1 TSHZ3 TSPAN13 TSPAN7 TTC7A TTC9B TVP23A TWF1 U2SURP UBL4A UBXN8 UCHL1 ULK1 UNC5A USP2 VAMP3 VIPR1 VPS13A VPS18 VPS26B VRK2 WFDC1 YPEL3 ZBED3 ZBTB7A ZFPM2 ZNF219 ZNF48

Column: 41467_2024_50794_MOESM4_ESM.xlsx-SD9_Brain_network-Unnamed_29; 41467_2024_50794_MOESM4_ESM.xlsx-SD9_Brain_network-Unnamed_31
Genes (50): ADK AK7 ARF4 CATSPERT CCDC47 CDADC1 COX7A2 DBT DCTN6 EIF4H EMC8 ENDOD1 ERMP1 FOXM1 FRA10AC1 HNRNPH2 IL17RB ITM2B MRPS16 MRPS18B MYCN NIFK PIR POTEE POTEJ PRKAB2 PTPDC1 PTPRH QSOX1 RABGGTB RPS6KA2 RPS6KA4 SBDS SEC13 SELENOT SKIC8 SLC11A2 SLC39A7 SNX29 SPECC1 SRP54 SYT11 TMEM128 TUBA1B TUBA1C UBE2E1 UFL1 YME1L1 ZMYM5 ZNF146

Column: 41467_2024_50794_MOESM4_ESM.xlsx-SD9_Brain_network-Unnamed_37
Genes (893): ABCA6 ABCA9 ABCC1 ABCC5 ABCG1 ABI2 ABL1 ACAD9 ACAP2 ACSS2 ACTN4 ACVR2A ADAM10 ADAM22 ADAMTS19 ADARB1 ADCK1 ADCY3 ADK ADRA1A ADRA1B AFF1 AFF4 AGO3 AHCYL2 AK4 AK5 AKAP1 AKT3 ALDH18A1 ALG10B ALG6 ALKBH1 ANGEL1 ANK3 ANKFN1 ANKH ANKMY1 ANKMY2 ANKRD28 ANKRD36B ANKRD42 ANKRD44 ANKRD49 ANKRD6 ANXA4 ANXA8L1 AP3B1 APC APPL1 ARFGEF1 ARHGAP10 ARHGAP18 ARHGAP6 ARHGEF11 ARHGEF28 ARHGEF7 ARID1A ARID2 ARIH2 ARNT ARSG ASAP2 ASPSCR1 ASXL1 ASXL2 ATAD2 ATAD2B ATF7IP2 ATP2C1 ATP6V1H ATP7B ATPAF2 ATXN2 AUTS2 AVL9 BCAS4 BCKDHB BCLAF1 BEND6 BICC1 BIRC2 BMAL2 BMPR2 BMS1 BOC BRMS1L BTAF1 BTBD1 C15orf40 C19orf12 C1orf21 C3orf70 C4orf50 CABYR CACHD1 CACNA1I CACNA2D1 CACNB2 CACNG3 CACNG4 CADM1 CALCOCO2 CALD1 CAMK2D CAMSAP1 CARF CASK CBFA2T2 CBLN2 CCBE1 CCDC122 CCDC148 CCDC149 CCDC178 CCDC3 CCDC6 CCDC88C CCDC92 CCKBR CCNT1 CD36 CDC73 CDH20 CDH4 CDH7 CDHR3 CDK5RAP1 CDK9 CDYL CEP44 CEP89 CEPT1 CFAP43 CFAP70 CFTR CHCHD3 CHCHD6 CHD1L CHN2 CHRM2 CHRNA7 CHST9 CLIP4 CLSTN2 CLVS1 CMTR2 CNKSR2 CNN3 CNNM4 CNR1 CNTN3 CNTN5 COG1 COG2 COG6 COG7 COL21A1 COL4A2 COL5A1 COL5A3 COLQ CORO1C COX7A2L CPEB2 CPNE9 CRADD CREB5 CROT CRTAC1 CRYBG3 CRYL1 CSAD CSPP1 CSRNP2 CTBP2 CTNNBIP1 CTTN CUL3 CUX2 CYP4Z1 CYP7B1 DAAM1 DAP3 DCBLD2 DCLK2 DDX49 DENND1A DENND4C DENND6B DGCR6 DGKA DGKB DGKD DHX34 DHX35 DIAPH3 DIMT1 DIS3L DKK2 DLGAP4 DMD DMPK DMXL1 DNAH1 DNAH14 DNAH3 DNAH5 DNAH6 DNAJC11 DNAJC9 DNER DOCK10 DOCK4 DOCK9 DPF3 DPY19L2 DPY19L3 DPY19L4 DPYD DRD1 DROSHA DSCAM DSEL DTNB DTNBP1 DUSP18 E2F3 E4F1 ECHDC1 EDA EEF1D EEIG1 EFCAB5 EFCAB6 EFNA5 EIF2AK3 ELF2 ENAH ENOSF1 ENOX1 ENTREP2 EOGT EPB41 EPB41L4B EPB41L5 EPHA10 EPHA6 EPHB1 EPHX4 ERC2 ERCC1 ERCC6L2 ERGIC1 ERI1 ESRRG ETFA ETV6 EVI5 EXOC2 EXPH5 EXT1 EYA4 F8 FAM117A FAM120A FAM133A FAM135A FAM13C FARP1 FASTKD2 FBRSL1 FBXO17 FBXO34 FDPS FGF12 FGF9 FGFR2 FHL2 FKBP14 FLNB FMNL3 FOXK1 FOXN2 FOXO1 FOXO3 FRA10AC1 FREM1 FRMD3 FRMD5 FSIP1 FSTL4 FTCDNL1 FUT8 FYN GABRA2 GABRA3 GABRA5 GABRA6 GAK GALNT10 GALNT11 GALNT18 GALNT7 GALNT9 GAN GARNL3 GATB GCLC GDPD1 GEMIN8 GFRA2 GGA2 GIGYF2 GIPC1 GIT2 GLCE GLRA2 GLRX3 GLYR1 GMDS GNA14 GNB1L GNS GPBP1L1 GPC4 GPD2 GPR135 GPR19 GRID2 GRIN2B GRIN3A GRK5 GRN GSE1 GTF2A2 GTF2IRD2B GTF3C5 HABP4 HBS1L HEATR3 HEATR5B HEATR6 HINFP HNRNPF HNRNPLL HPS4 HPS5 HS6ST3 HSPBAP1 HYCC1 ICE1 IFT43 IFT56 IGSF11 IGSF21 IKBIP ILKAP INPP4B INTS6 IPO11 IQCE IQCJ-SCHIP1 IQGAP1 IQSEC1 ITSN1 JAG1 JAK1 JAKMIP1 JAM2 JPH3 KANTR KBTBD3 KCNC4 KCNG3 KCNK12 KCNN2 KCNN3 KCNS1 KCNT1 KCTD4 KCTD6 KDM5A KIAA0753 KIAA1217 KIAA1328 KIAA1549 KIDINS220 KIF13A KIF21B KIF6 KIRREL3 KLHDC10 KLHL1 KLHL23 KLHL3 KLHL5 KLHL8 KMT2E KNDC1 KPNA1 KRR1 L3MBTL1 L3MBTL3 LAMB1 LCORL LGALS8 LGR4 LMBR1 LMBR1L LNX1 LONP2 LRCH2 LRGUK LRIG2 LRP6 LRRC7 LRRC8B LRRK2 LUZP2 LYST MACROD2 MAN1C1 MAN2C1 MAP2 MAP2K1 MAP2K5 MAP3K2 MAP3K4 MAP4K3 MAPDA MAPKAP1 MAPKBP1 MATN2 MCC MCM9 MDM2 MECR MED23 MED27 MEF2A MEGF11 METAP1D METTL25 MEX3C MFGE8 MGAT4C MIB1 MINPP1 MIPEP MISO1 MLF1 MMD MN1 MPHOSPH9 MPP2 MRPS22 MRPS35 MSL2 MTA3 MTERF1 MTHFD1 MTMR12 MTMR2 MTMR7 MTPAP MTSS1 MXI1 MYCBP2 MYH9 MYO6 MYO9A MYOM2 NAA35 NAV1 NBN NBPF1 NBPF3 NCAM2 NDST3 NDUFAF5 NECAB2 NEDD4L NEK10 NEK5 NEU3 NFIC NFIX NFKBIZ NGEF NHS NIPAL2 NIPSNAP1 NKAIN3 NMNAT3 NOL11 NOM1 NOVA1 NPRL3 NPY1R NR2F1 NR3C2 NRP1 NRP2 NSMCE2 NT5C2 NTM NUP88 NUP93 ONECUT2 OPHN1 ORAI2 OXSR1 P2RX4 PAAF1 PAK1 PALM PALMD PAM PARD3 PBX1 PCDH10 PCDH11X PCDH15 PCSK7 PDE7B PDIA5 PDSS1 PDSS2 PDZD8 PELI1 PEX13 PFKFB3 PGAP1 PGBD5 PHLPP1 PHLPP2 PID1 PIK3C2A PIK3C2B PILRA PIP5K1B PIR PITPNM3 PKIA PKNOX1 PLA2G4C PLAA PLCL2 PLEKHA5 PLEKHM3 PLGLB1 PLXNC1 PNMA5 POLL POLR1A POLR1B POLR3A POLR3C POLR3G POM121 POM121C POMT2 PORCN POU3F2 POU6F1 PPARD PPARG PPARGC1A PPEF1 PPIP5K1 PPM1D PPP1R3E PPP3CA PPP4R4 PPP5C PRELID2 PRICKLE2 PRKAA1 PRKAR2A PRKCB PRKCI PRKD1 PRKG1 PRMT9 PRR16 PRRC2B PRSS12 PSEN1 PTCH2 PTGER3 PTH2R PTPN13 PTPN2 PTPN3 PTPRA PTPRB PTPRJ PTPRM PTPRO PTPRS PTPRZ1 PTTG1IP PXMP4 QSOX2 RAB10 RAB11FIP1 RAB37 RAB6A RABGAP1L RALGAPA1 RALGDS RALGPS2 RANBP17 RAP1GAP2 RAPGEF1 RASA3 RASGEF1A RASGEF1C RBBP8 RBCK1 RBM17 RECK REPS2 RERG REXO2 RFC3 RGMA RGS20 RICTOR RIF1 RILPL1 RIMKLB RING1 RLIG1 RNF114 RNF115 RNF150 RNF216 RNF24 RNF38 ROBO1 ROBO2 RPIA RPN1 RPN2 RPS6KA3 RPS6KA6 RSF1 RTN4IP1 RYBP RYR2 S100PBP SACS SAMD3 SAMD4B SAMD5 SAMD8 SATB2 SAV1 SCAP SCARB1 SCN1A SCN1B SCN9A SEC63 SECISBP2 SEMA3D SEMA4A SEMA4C SEMA4D SEMA7A SETD3 SFT2D2 SFXN1 SFXN5 SGCD SGK3 SGPP2 SGSM2 SH3KBP1 SH3RF1 SIAH3 SIDT1 SIMC1 SIRAL1 SIRT5 SLAIN1 SLC15A2 SLC16A10 SLC16A2 SLC17A6 SLC23A2 SLC25A16 SLC25A21 SLC25A26 SLC25A27 SLC26A4 SLC27A2 SLC30A3 SLC30A5 SLC30A9 SLC35D1 SLC35F3 SLC35F4 SLC44A2 SLC46A3 SLC8A3 SLIT2 SLITRK2 SLMAP SLX4IP SMAD1 SMAP2 SMARCD1 SMPD3 SMURF2 SND1 SNRPC SNX16 SNX19 SNX32 SNX4 SORBS2 SORCS1 SORCS2 SORL1 SPARC SPATA33 SPEG SPG11 SPG7 SPHKAP SPTBN1 SQLE SRD5A3 SS18 SSH1 ST3GAL2 STARD3 STAT2 STAT6 STIM1 STK10 STK38 STK4 STON2 STOX2 STRBP STX12 STX2 STXBP3 STYXL1 SUCO SUSD1 SYDE2 SYN2 SYNDIG1 TACC2 TAF12 TAF1B TAF2 TAF7L TANGO6 TAOK1 TBC1D31 TBC1D4 TBC1D7 TBC1D9 TCF12 TDRP TECPR2 TENM1 TENM4 TFRC TGFBR3 THSD7B TIAM1 TLK1 TMCC1 TMEFF2 TMEM108 TMEM135 TMEM164 TMEM170B TMEM178A TMEM223 TMEM232 TMEM62 TMOD3 TMTC4 TNPO1 TNR TOP3A TOP6BL TOX3 TP53I11 TPGS2 TRAK1 TRANK1 TRIM14 TRIO TRIP12 TRMT44 TRPC4 TRPC4AP TRPC6 TRPS1 TSC22D3 TSPAN14 TTC32 TTC33 TTC6 TTI2 TTLL1 TTLL5 TUBD1 TXNDC15 UBAP2 UBE2E3 UBL3 UBTD2 UPP1 UQCC1 USP24 USP25 USP6NL VASH1 VAT1L VCF1 VCL VEZT VIPR1 VPS13A VPS13B VPS37B VPS37C VSTM2A VWA3A VWC2 WARS2 WDFY1 WDR11 WDR44 WDR59 WIPF3 WNK3 WNT5B WTIP WWC1 WWC2 XKR4 XKR9 XPO6 XPR1 XYLB YAF2 YEATS2 ZBTB16 ZBTB37 ZBTB43 ZBTB46 ZC3H12B ZC3H7A ZDHHC5 ZFHX3 ZFP64 ZHX2 ZMAT4 ZMIZ1 ZMYM4 ZNF133 ZNF175 ZNF280D ZNF30 ZNF334 ZNF33B ZNF420 ZNF529 ZNF568 ZNF571 ZNF587 ZNF774 ZNF787 ZNF793 ZNF821 ZNRF1 ZNRF2 ZSCAN31 ZSWIM3 ZSWIM5 ZXDC ZZEF1

Column: 41467_2024_50794_MOESM4_ESM.xlsx-SD9_Brain_network-Unnamed_39
Genes (891): ABCA6 ABCA9 ABCC1 ABCC5 ABCG1 ABI2 ABL1 ACAD9 ACAP2 ACSS2 ACTN4 ACVR2A ADAM10 ADAM22 ADAMTS19 ADARB1 ADCK1 ADCY3 ADK ADRA1A ADRA1B AFF1 AFF4 AGO3 AHCYL2 AK4 AK5 AKAP1 AKT3 ALDH18A1 ALG10B ALG6 ALKBH1 ANGEL1 ANK3 ANKFN1 ANKH ANKMY1 ANKMY2 ANKRD28 ANKRD36B ANKRD42 ANKRD44 ANKRD49 ANKRD6 ANXA4 ANXA8L1 AP3B1 APC APPL1 ARFGEF1 ARHGAP10 ARHGAP18 ARHGAP6 ARHGEF11 ARHGEF28 ARHGEF7 ARID1A ARID2 ARIH2 ARNT ARSG ASAP2 ASPSCR1 ASXL1 ASXL2 ATAD2 ATAD2B ATF7IP2 ATP2C1 ATP6V1H ATP7B ATPAF2 ATXN2 AUTS2 AVL9 BCAS4 BCKDHB BCLAF1 BEND6 BICC1 BIRC2 BMAL2 BMPR2 BMS1 BOC BRMS1L BTAF1 BTBD1 C15orf40 C19orf12 C1orf21 C3orf70 C4orf50 CABYR CACHD1 CACNA1I CACNA2D1 CACNB2 CACNG3 CACNG4 CADM1 CALCOCO2 CALD1 CAMK2D CAMSAP1 CARF CASK CBFA2T2 CBLN2 CCBE1 CCDC122 CCDC148 CCDC149 CCDC178 CCDC3 CCDC6 CCDC88C CCDC92 CCKBR CCNT1 CD36 CDC73 CDH20 CDH4 CDH7 CDHR3 CDK5RAP1 CDK9 CDYL CEP44 CEP89 CEPT1 CFAP43 CFAP70 CFTR CHCHD3 CHCHD6 CHD1L CHN2 CHRM2 CHRNA7 CHST9 CLIP4 CLSTN2 CLVS1 CMTR2 CNKSR2 CNN3 CNNM4 CNR1 CNTN3 CNTN5 COG1 COG2 COG6 COG7 COL21A1 COL4A2 COL5A1 COL5A3 COLQ CORO1C COX7A2L CPEB2 CPNE9 CRADD CREB5 CROT CRTAC1 CRYBG3 CRYL1 CSAD CSPP1 CSRNP2 CTBP2 CTNNBIP1 CTTN CUL3 CUX2 CYP4Z1 CYP7B1 DAAM1 DAP3 DCBLD2 DCLK2 DDX49 DENND1A DENND4C DENND6B DGCR6 DGKA DGKB DGKD DHX34 DHX35 DIAPH3 DIMT1 DIS3L DKK2 DLGAP4 DMD DMPK DMXL1 DNAH1 DNAH14 DNAH3 DNAH5 DNAH6 DNAJC11 DNAJC9 DNER DOCK10 DOCK4 DOCK9 DPF3 DPY19L2 DPY19L3 DPY19L4 DPYD DRD1 DROSHA DSCAM DSEL DTNB DTNBP1 DUSP18 E2F3 E4F1 ECHDC1 EDA EEF1D EEIG1 EFCAB5 EFCAB6 EFNA5 EIF2AK3 ELF2 ENAH ENOSF1 ENOX1 ENTREP2 EOGT EPB41 EPB41L4B EPB41L5 EPHA10 EPHA6 EPHB1 EPHX4 ERC2 ERCC1 ERCC6L2 ERGIC1 ERI1 ESRRG ETFA ETV6 EVI5 EXOC2 EXPH5 EXT1 EYA4 F8 FAM117A FAM120A FAM133A FAM135A FAM13C FARP1 FASTKD2 FBRSL1 FBXO17 FBXO34 FDPS FGF12 FGF9 FGFR2 FHL2 FKBP14 FLNB FMNL3 FOXK1 FOXN2 FOXO1 FOXO3 FRA10AC1 FREM1 FRMD3 FRMD5 FSIP1 FSTL4 FTCDNL1 FUT8 FYN GABRA2 GABRA3 GABRA5 GABRA6 GAK GALNT10 GALNT11 GALNT18 GALNT7 GALNT9 GAN GARNL3 GATB GCLC GDPD1 GEMIN8 GFRA2 GGA2 GIGYF2 GIPC1 GIT2 GLCE GLRA2 GLRX3 GLYR1 GMDS GNA14 GNB1L GNS GPBP1L1 GPC4 GPD2 GPR135 GPR19 GRID2 GRIN2B GRIN3A GRK5 GRN GSE1 GTF2A2 GTF2IRD2B GTF3C5 HABP4 HBS1L HEATR3 HEATR5B HEATR6 HINFP HNRNPF HNRNPLL HPS4 HPS5 HS6ST3 HSPBAP1 HYCC1 ICE1 IFT43 IFT56 IGSF11 IGSF21 IKBIP ILKAP INPP4B INTS6 IPO11 IQCE IQCJ-SCHIP1 IQGAP1 IQSEC1 ITSN1 JAG1 JAK1 JAKMIP1 JAM2 JPH3 KANTR KBTBD3 KCNC4 KCNG3 KCNK12 KCNN2 KCNN3 KCNS1 KCNT1 KCTD4 KCTD6 KDM5A KIAA0753 KIAA1217 KIAA1328 KIAA1549 KIDINS220 KIF13A KIF21B KIF6 KIRREL3 KLHDC10 KLHL1 KLHL3 KLHL5 KLHL8 KMT2E KNDC1 KPNA1 KRR1 L3MBTL1 L3MBTL3 LAMB1 LCORL LGALS8 LGR4 LMBR1 LMBR1L LNX1 LONP2 LRCH2 LRGUK LRIG2 LRP6 LRRC7 LRRC8B LRRK2 LUZP2 LYST MACROD2 MAN1C1 MAN2C1 MAP2 MAP2K1 MAP2K5 MAP3K2 MAP3K4 MAP4K3 MAPDA MAPKAP1 MAPKBP1 MATN2 MCC MCM9 MDM2 MECR MED23 MED27 MEF2A MEGF11 METAP1D METTL25 MEX3C MFGE8 MGAT4C MIB1 MINPP1 MIPEP MISO1 MLF1 MMD MN1 MPHOSPH9 MPP2 MRPS22 MRPS35 MSL2 MTA3 MTERF1 MTHFD1 MTMR12 MTMR2 MTMR7 MTPAP MTSS1 MXI1 MYCBP2 MYH9 MYO6 MYO9A MYOM2 NAA35 NAV1 NBN NBPF1 NBPF3 NCAM2 NDST3 NDUFAF5 NECAB2 NEDD4L NEK10 NEK5 NEU3 NFIC NFIX NFKBIZ NGEF NHS NIPAL2 NIPSNAP1 NKAIN3 NMNAT3 NOL11 NOM1 NOVA1 NPRL3 NPY1R NR2F1 NR3C2 NRP1 NRP2 NSMCE2 NT5C2 NTM NUP88 NUP93 ONECUT2 OPHN1 ORAI2 OXSR1 P2RX4 PAAF1 PAK1 PALM PALMD PAM PARD3 PBX1 PCDH10 PCDH11X PCDH15 PCSK7 PDE7B PDIA5 PDSS1 PDSS2 PDZD8 PELI1 PEX13 PFKFB3 PGAP1 PGBD5 PHLPP1 PHLPP2 PID1 PIK3C2A PIK3C2B PILRA PIP5K1B PIR PITPNM3 PKIA PKNOX1 PLA2G4C PLAA PLCL2 PLEKHA5 PLEKHM3 PLGLB1 PLXNC1 PNMA5 POLL POLR1A POLR1B POLR3A POLR3C POLR3G POM121 POM121C POMT2 PORCN POU3F2 POU6F1 PPARD PPARG PPARGC1A PPEF1 PPIP5K1 PPM1D PPP1R3E PPP3CA PPP4R4 PPP5C PRELID2 PRICKLE2 PRKAA1 PRKAR2A PRKCB PRKCI PRKD1 PRKG1 PRMT9 PRR16 PRRC2B PRSS12 PSEN1 PTCH2 PTGER3 PTH2R PTPN13 PTPN2 PTPN3 PTPRA PTPRB PTPRJ PTPRM PTPRO PTPRS PTPRZ1 PTTG1IP PXMP4 QSOX2 RAB10 RAB11FIP1 RAB37 RAB6A RABGAP1L RALGAPA1 RALGDS RALGPS2 RANBP17 RAP1GAP2 RAPGEF1 RASA3 RASGEF1A RASGEF1C RBBP8 RBCK1 RBM17 RECK REPS2 RERG REXO2 RFC3 RGMA RGS20 RICTOR RIF1 RILPL1 RIMKLB RING1 RLIG1 RNF114 RNF115 RNF150 RNF216 RNF24 RNF38 ROBO1 ROBO2 RPIA RPN1 RPN2 RPS6KA3 RPS6KA6 RSF1 RTN4IP1 RYBP RYR2 S100PBP SACS SAMD3 SAMD4B SAMD5 SAMD8 SATB2 SAV1 SCAP SCARB1 SCN1A SCN1B SCN9A SEC63 SECISBP2 SEMA3D SEMA4A SEMA4C SEMA4D SEMA7A SETD3 SFT2D2 SFXN1 SFXN5 SGCD SGK3 SGPP2 SGSM2 SH3KBP1 SH3RF1 SIAH3 SIDT1 SIMC1 SIRAL1 SIRT5 SLAIN1 SLC15A2 SLC16A10 SLC16A2 SLC17A6 SLC23A2 SLC25A16 SLC25A21 SLC25A26 SLC25A27 SLC26A4 SLC27A2 SLC30A3 SLC30A5 SLC30A9 SLC35D1 SLC35F3 SLC35F4 SLC44A2 SLC46A3 SLC8A3 SLIT2 SLITRK2 SLMAP SLX4IP SMAD1 SMAP2 SMARCD1 SMPD3 SMURF2 SND1 SNRPC SNX16 SNX19 SNX32 SNX4 SORBS2 SORCS1 SORCS2 SORL1 SPARC SPATA33 SPEG SPG11 SPG7 SPHKAP SPTBN1 SQLE SRD5A3 SS18 SSH1 ST3GAL2 STARD3 STAT2 STAT6 STIM1 STK10 STK38 STK4 STON2 STOX2 STRBP STX12 STX2 STXBP3 STYXL1 SUCO SUSD1 SYDE2 SYN2 SYNDIG1 TACC2 TAF12 TAF1B TAF2 TAF7L TANGO6 TAOK1 TBC1D31 TBC1D4 TBC1D9 TCF12 TDRP TECPR2 TENM1 TENM4 TFRC TGFBR3 THSD7B TIAM1 TLK1 TMCC1 TMEFF2 TMEM108 TMEM135 TMEM164 TMEM170B TMEM178A TMEM223 TMEM232 TMEM62 TMOD3 TMTC4 TNPO1 TNR TOP3A TOP6BL TOX3 TP53I11 TPGS2 TRAK1 TRANK1 TRIM14 TRIO TRIP12 TRMT44 TRPC4 TRPC4AP TRPC6 TRPS1 TSC22D3 TSPAN14 TTC32 TTC33 TTC6 TTI2 TTLL1 TTLL5 TUBD1 TXNDC15 UBAP2 UBE2E3 UBL3 UBTD2 UPP1 UQCC1 USP24 USP25 USP6NL VASH1 VAT1L VCF1 VCL VEZT VIPR1 VPS13A VPS13B VPS37B VPS37C VSTM2A VWA3A VWC2 WARS2 WDFY1 WDR11 WDR44 WDR59 WIPF3 WNK3 WNT5B WTIP WWC1 WWC2 XKR4 XKR9 XPO6 XPR1 XYLB YAF2 YEATS2 ZBTB16 ZBTB37 ZBTB43 ZBTB46 ZC3H12B ZC3H7A ZDHHC5 ZFHX3 ZFP64 ZHX2 ZMAT4 ZMIZ1 ZMYM4 ZNF133 ZNF175 ZNF280D ZNF30 ZNF334 ZNF33B ZNF420 ZNF529 ZNF568 ZNF571 ZNF587 ZNF774 ZNF787 ZNF793 ZNF821 ZNRF1 ZNRF2 ZSCAN31 ZSWIM3 ZSWIM5 ZXDC ZZEF1
